Paper: PMC5365310
Gene lists read by software from the paper's tables and supplementary files (Rummagene). Names were converted to human gene symbols, whatever the organism studied; row order is not kept.

Column: main.nxml--cDNA
Caption: Primer set was synthesized by Integrated DNA Technologies (Coralville, IA), with sequences detailed in **Table 1**  Primer sets for qPCRALPReverseBMP2CXCL12CXCR4COL1A1COL2A1COL12A1DLX5MMP1MMP2MMP3MMP13OCNOPNOSXPHEXRspo2Rspo3RUNX2Gapdh
Genes (15): BMP2, MMP3, MMP1, DLX5, BGLAP, COL2A1, MMP2, COL1A1, COL12A1, RUNX2, MMP13, PHEX, CXCL12, CXCR4, SPP1
